Gene lists read by software from the paper's tables and supplementary files (Rummagene). Names were converted to human gene symbols, whatever the organism studied; row order is not kept.

Genes (12): AKT1, BAX, BCL2, CASP3, JAK1, JAK2, JAK3, MMP9, SOCS3, SOCS7, STAT3, VEGFA
Column: v1.xml-Table_1-Unnamed_0

Genes (12): AKT1, BAX, BCL2, IL6, IL6R, JAK1, JAK2, JAK3, MMP9, SOCS3, STAT3, VEGFA
Column: v1.xml-Table_2-Gene_ID

Paper: PMC13594987
